Gene lists read by software from the paper's tables and supplementary files (Rummagene). Names were converted to human gene symbols, whatever the organism studied; row order is not kept.

Genes (21): AKT1 BRAF DDR2 EGFR ERBB2 FGFR1 FGFR2 FGFR3 GNA11 GNAQ KIT MET MLH1 MSH2 NF1 NF2 NRAS PIK3CA PTCH1 PTEN SMO
Column: v1.xml-TABLE_1-Gene

Paper: PMC5522610
